Gene lists read by software from the paper's tables and supplementary files (Rummagene). Names were converted to human gene symbols, whatever the organism studied; row order is not kept.

Genes (11): PDGFD, EGF, PROS1, SEMA3C, FGF18, NAMPT, FGF7, FGF1, PDGFC, NRG2, GAS6
Column: 12872_2026_6409_MOESM1_ESM.csv--ligand; 12872_2026_6409_MOESM5_ESM.csv--ligand

Genes (6): PDGFRB, ERBB4, PDGFRA, EGFR, FGFR1, AXL
Column: 12872_2026_6409_MOESM1_ESM.csv--receptor; 12872_2026_6409_MOESM2_ESM.csv--receptor; 12872_2026_6409_MOESM5_ESM.csv--receptor

Genes (9): NRG2, PDGFC, EGF, FGF7, FGF18, FGF1, GAS6, PDGFD, PROS1
Column: 12872_2026_6409_MOESM2_ESM.csv--ligand

Genes (989): SDK1, MBD2, FADS3, ZNF684, DNAJA4, ZNF787, RPS6KL1, CARHSP1, RALY, PGM1, DTNBP1, RAP1B, KMT5A, PTOV1, ACTB, RSAD1, RBCK1, LRRC7, HECTD2, SLC66A2, RUNDC1, VPS13D, TMEM181, GFOD2, GNE, NINL, GADD45B, CRKL, ITGA2, EIF3A, KLHL30, UBAC1, RPUSD4, TRIM63, EEPD1, SLC38A10, KRABD2, PTBP1, HIPK1, SH3BP2, PFKL, ATP1A1, HDAC11, KHDRBS1, CDV3, MRPS21, CRACR2B, STRIP2, FLII, GPS2, UBE2G2, RNF114, XIRP1, LRRC37A2, NCOA1, SLC35F5, VASP, BTBD7, DTX2, TIPARP, HSPB8, COL6A2, TCEA3, MIEF2, HEXD, PTGES3, TTC39C, UHMK1, RFNG, DNPEP, FLNA, ABHD17A, ZNF44, UQCR11, NT5DC3, GPR17, STYXL2, ANXA2, TTF2, NDUFS2, MICALL2, CPSF4, TMEM165, HAUS2, COX19, CHMP4A, PLEKHH3, PTPN12, SLC12A4, PKM, PFDN2, STYXL1, PTBP3, CENPT, TUBA1B, BRD9, CDC37, RAB29, MAP3K14, CD164, PHYKPL, DDX55, VHL, PTGR3, INO80E, PML, CEP135, MAFG, ENGASE, ZNF559, PANX1, CAMK1D, PPA1, TTLL11, RAB9A, ZFP36, STK17B, ATP2B1, ZNF276, ZXDC, SLC37A3, PGS1, TNFRSF1A, PKDCC, LRCH3, MOK, EFNA1, STAT5B, CD47, MYO1C, C1S, BAG2, BIN3, CECR2, FOS, GOLPH3, KCNJ12, TMUB2, TUFM, SHTN1, SERPINB1, ALPK1, CRAT, GOLGA6L9, KCNK6, NR2F6, PPM1G, UGP2, ZFP36L2, SP100, AEBP2, MIDN, E4F1, H6PD, ATG16L2, SKA2, SGSM3, AGAP3, PIM3, MOGS, VAPA, TAPBP, SRPK1, ZBTB7A, AGL, URM1, ANGPTL2, RPL3L, FAM222A, PPP1R14B, GUK1, ZDHHC11, TRNAU1AP, SLC6A8, ABCA3, KAT2A, IL3RA, SMTN, HNRNPF, ANTKMT, CCDC107, FBN1, NPPB, RUFY1, CHLSN, VDAC2, ZFPM1, TMEM53, COLGALT1, PDXK, MPRIP, ATAD3A, MAT2A, COPE, JPT2, TSGA10, ZNF692, KIAA0040, RFX1, FLOT1, NUTF2, CEBPB, DDX27, ZNF121, GRB2, TNXB, IRGQ, ATP5F1D, KLHL8, CDK5RAP2, SNAP29, CARS1, ATN1, PKD1, PDGFA, DNAJB2, CCM2, RETSAT, VAMP2, PHPT1, CAMTA2, ITPKC, SNAP23, ATG4B, TMEFF1, TXNL4A, BORCS8-MEF2B, VRK3, TECPR1, RANGAP1, RRAD, LYRM4, REPIN1, SUN2, BCORL1, MAPK6, PKIG, PDCD10, NARF, PPRC1, NTPCR, FASTKD4, DPP9, ANXA11, ARPC1B, SNTB2, ACTN1, PLBD2, MPG, TLE2, MSL2, CACHD1, EIF3B, FNIP2, MAN2A2, APOBEC2, ZNF384, MARCHF5, ARRDC1, GALM, BNC2, ELF2, KCND3, CHFR, CAB39, UNC45A, ZNF511, CEP89, YJEFN3, DYNLT2B, RAB11B, IER2, CITED4, SPMIP6, PTPN1, GFOD1, MAP3K10, ZNF316, DGKZ, ITGB1BP1, DOP1B, SYNJ2, ZFYVE21, MIIP, DGCR2, ZNF329, TNC, PPP1R3C, CCDC126, DMWD, CCDC80, CRCP, DLST, AGPAT2, BSG, VCAN, PAXIP1, MVP, TNFRSF11B, IL13RA1, SIPA1L3, COQ8A, NUMBL, EMG1, PALS2, IFFO1, NAGK, AKT1, AP2M1, GNB3, HILPDA, USP12, NUDT4, ZNF808, VEGFB, SCYL1, MIEF1, ARHGAP31, IDE, SSBP4, MAP3K9, TSPO, BCL9L, GRIP2, DRC2, MAP3K8, ROBO1, PRPF31, HPCAL1, CDH19, SMTNL2, COL8A1, ZBTB48, PPARG, JPH2, B3GAT3, MYPOP, AUP1, CFAP96, EHD4, GJC1, MET, SAT2, IFNAR1, CAVIN1, COG7, LMBR1L, RNF24, CD163, PPP2R3C, RUVBL1, SLC26A11, RIPOR1, ADSS1, RALGAPA2, SLC7A1, NSF, PPP1R16A, ERCC2, UBA1, VPS28, ARFRP1, ELF3, TSPAN14, BNIP3L, MZF1, FGD4, DNAJC17, PPP1R15A, SETDB1, INTS3, SDF4, PTPN23, PAK4, RDH13, CDK18, DAZAP2, CASP7, C1orf35, RGMA, RCAN3, RNF157, TXLNA, INTS10, PPTC7, AP3M1, ADRB1, CNDP2, RAB11FIP5, SGPP1, SKIL, CCL2, LNX2, LRP1, GNAO1, RRAGC, SAT1, PELI1, RAB4B, SAFB2, MYO1B, MAP2K1, P3H3, ADGRB3, NCKAP5L, C1orf122, YBX3, WDR5, THBS1, AMMECR1L, TOX, SCAF1, WHR1, CCDC12, ADAMTS9, EIF4G1, ACVR1B, E2F5, RHBDF2, RAB5C, FAM171A1, RIPK1, HNRNPH1, SERPINH1, SPRED2, U2AF2, TRMT1, RIMKLA, FRMD8, BCL6, VIM, CCNJL, DNAAF4, TEAD4, SMARCB1, S100A11, CISH, CAPN15, CD151, IL17RA, DDX23, KLF11, DPP7, OGA, STAU2, SPEN, SRRM1, XYLT1, LZTR1, PCNT, ECI1, PGCKA1, BUD23, PLIN4, TRIM8, DMPK, HP1BP3, ZNF83, DNAJA3, SHB, SIRPA, ATG4D, ANKRD9, HDHD5, SLC9B2, SLC30A4, TXNDC9, RRBP1, ITGA3, ATL3, AP1B1, IGFBP4, PPP1R15B, PLOD1, IFRD2, PTDSS1, PRMT1, GDI1, SLC25A12, REXO1, CRELD1, ENO1, LGMN, DDX5, SH3GLB1, EDF1, HACD2, LRP5, IDH1, CAPNS1, CLTC, SCAMP2, P4HB, TPRN, REPS2, BAZ1A, SLC35E4, TOGARAM2, ZSCAN18, CSNK1A1, PACC1, GTPBP2, KLHL18, SMIM12, RHOD, IPPK, TP53I11, TNNT2, FCHSD2, TAF1C, TNFRSF10B, FAM20C, PAXX, RNF126, ACAP2, NAP1L1, RAB35, STRN4, PIGQ, PARP16, ST6GAL1, ROGDI, SPPL2A, AJM1, MPST, PRKCI, ZC3H7B, PLEKHG3, HSPA1A, ADAMTSL4, CHADL, NIPA2, PLN, DNAJC7, RUFY3, HIVEP1, HSCB, NELFB, PDSS1, MIER1, CDK10, KLHL41, ACTG1, TRIM28, LSG1, HES1, ZMIZ1, ADAM9, C19orf25, S100A10, ZDHHC5, C1QTNF1, PDE6D, STYX, AKTIP, CEACAM19, ZDHHC16, CHCHD7, PLIN2, YTHDF2, NDUFB8, CDR2, TCEAL9, MGST3, DGKH, VPS16, GGNBP2, DNA2, LPCAT3, ZC3H7A, UBE2J2, DARS1, PPP4C, BCAP31, MID1, TUBB6, RHOA, HOOK2, CDC42EP3, HAND2, TRIM56, OSBPL3, RARA, EML2, MYO15B, SF3A2, SAMM50, TMOD3, ARFGAP3, ANKZF1, ZDHHC18, TMEM51, TRIR, FN1, GPA33, NECTIN2, CNIH4, RBM47, ZNF706, TMEM129, GAS7, PRMT2, TTC7A, PLEKHJ1, L3MBTL2, NECTIN3, OFD1, PAK1IP1, A2M, CIZ1, POLD4, TNFRSF12A, ZFYVE27, MYO9A, STAT1, ACOX3, UBE2N, YARS1, MCRIP1, HDHD3, MAP3K1, YIPF1, ASS1, MTG1, WASHC1, GNG5, JMJD6, STAB1, KCNJ5, ANXA5, TRIOBP, INTS11, LETM1, SLC25A6, PPP3CC, GNAS, ZNF217, ARPC5L, ANKRD13A, ITGA7, CDK5RAP3, TPM3, SERF2, BACE2, CSNK1E, GPR157, SELENON, TRABD, ERCC1, ATP6V0B, PLXNB2, DOCK4, PPP4R1, MRPS5, SPG7, ZNF146, MOCS1, PLXNA3, LRRC8D, ST3GAL4, ZC3HAV1, VPS29, ETNPPL, TLE5, JUND, SUCO, PACS2, OSTF1, NXF1, LSM7, AP2A1, SPSB1, RBPMS2, LYN, MRPS6, NUDT22, ENDOV, ZNF398, IDH3A, DBNDD2, EMP2, COMTD1, NDUFS1, EXOSC6, ARPC3, KLF6, GCAT, ZNF564, VMP1, PVR, DCTN2, FBXO11, RBM38, CPNE1, N4BP1, SEH1L, C6orf136, PPAN, QRICH2, RPL12, ITPA, ZNF785, ZNF765, VOPP1, PABPC4, TGFBR1, STUB1, IL17RB, CNTNAP3B, SYNCRIP, TOP6BL, GJA3, FHOD1, OTUB1, CIRBP, EIF4G2, MPZL1, TNFAIP1, AP5Z1, RHEB, MYCBP, SNX3, FNBP1L, CACNA1E, TNFAIP2, NANS, GPSM1, RIMKLB, SNRNP35, CCDC40, RESF1, RAB15, HVCN1, DLGAP4, ING5, LDHA, PPIL6, GPRC5C, NQO2, ABCD4, EFL1, SGCB, SRSF3, SBNO2, GLI4, TSPAN4, GALNS, BCL3, DAP3, PTPRU, MLXIP, CRLF3, LRP11, ANGPTL4, SYNJ2BP, TIGAR, RAB2A, JUNB, PCBP3, CNOT3, PITPNC1, HDGFL2, PRXL2C, PLD3, ZNF143, HSBP1L1, KANK2, PLP2, SLC20A1, ERV3-1, PLA2G2A, MRPL52, NAMPT, PTMA, ANP32A, C19orf12, TEX264, ATF4, PRR14L, INPP5E, COL6A3, TRAP1, DNAJC2, WIZ, DDRGK1, NRSN2, NUFIP2, CES2, NLN, GARRE1, FAM177A1, NRIP1, PLAAT3, MYL6, MYADM, SH3RF3, DAAM1, CLSTN2, ZNF611, SLC20A2, ACVR1, ANKRD13D, PKN1, CDC42SE1, PLIN3, DNAJC1, PALMD, MEMO1, P4HA2, NEIL1, BHLHE40, TOP3B, CCS, DAD1, LDLR, RHBDL2, TRIT1, FYTTD1, ZNF552, ATG2A, SBNO1, HK1, VTI1B, FAM50A, PPFIBP1, NT5C, PHKG1, CHP1, SEMA4B, TMEM236, LRPAP1, MYO19, STBD1, HEMK1, UPF1, EFEMP1, RASA3, PPM1F, ULK3, CWC25, SERPINE2, SLC27A4, JUN, AKIRIN2, BARD1, KLF10, SLC11A2, EIF4A1, RFTN1, MAPK8IP3, PARP9, WDR13, NDUFS7, YJU2B, RUNX1, SLC25A24, FAM78A, TPST2, C14orf180, OXSR1, ABCD3, AFTPH, ARRB1, MBOAT2, GYG1, RASSF8, CKB, CDC42, ACTR1B, LMAN2, ARL6IP4, XBP1, HDAC7, CTSD, IFNGR1, DCAF7, LOXL1, PIKFYVE, DES, MAMDC4, EIF4E, SMAD3, BCL7A, LCAT, BMS1, TRAF3, H1-2, MAPK1IP1L, CIBAR1, ADGRE5, TRMT9B, SDK2, MAPKBP1, E2F4, SLC25A29, ZBTB1, RND3, VPS26C, FAH, GRAMD1A, PRPSAP1, OLFML2A, NIPSNAP3A, KLHL21, AKAP8, SQOR, ARHGDIA, POFUT4, RFX2, NMRK2, CAPN1, WIPF1, TLE4, ZNF850, RNPS1, TFE3, PLK2, PLIN5, PCDHGA10, EIF4E2, MGRN1, TULP3, GPR137, CD274, BMP1, ABHD3, SLC25A39, HCN4, ARF1, EP300, ACADS, IER3, HES4, GPC4, OGFOD1, KIF1C, DYNLL1, RASSF1, CKM, NRXN3, RBPMS, PDPR, BMAL2, UBQLN4, ARHGEF17, ZDHHC11B, STXBP1, ZFYVE28, HAGHL, CNTNAP1, NUDT19, TMBIM1, HMOX2, DDX56, PHF1, PABPC1, SH3GL1, PPP1CC, FSTL3, IL1R1, KCNK13, CS, SLIT2, SPECC1L, PWWP2A, MCRIP2, NAA15, MTHFD1L, SMARCD3, IKBKB, TRIB1, POR, ATP13A3, PRKCSH, ALS2CL, CCNG1, CYFIP1, LMNA, LGALS3, EPAS1, NOD1, IDH2, MTRR, CAMK2G, PMM2, ERO1A, ACTR3, ENO3, PXMP2
Column: 12872_2026_6409_MOESM4_ESM.csv--gene

Paper: PMC13749840
